Paper: PMC13649669
Gene lists read by software from the paper's tables and supplementary files (Rummagene). Names were converted to human gene symbols, whatever the organism studied; row order is not kept.

Column: 41467_2026_77133_MOESM1_ESM.pdf-3-Primary
Genes (12): CCL20, CD34, CD68, CXCL1, CXCL10, KRT19, MRC1, NOS3, NOX4, PCNA, TOMM20, VEGFA
